Paper: PMC4431978
Source: Rummagene, which extracts columns of genes from supplementary tables. Genes are given as human symbols even where the study used another organism, and not in the table's order.

Column: v1.xml-Table_1-sTarget
Genes (22): ACE INHA FGFR1 SRC PDE5A AR KDR EGFR CDK2 ADA TKT MT-CO1 COMT ACHE NR3C2 GART DHFR MT-CO2 GYPB PNP AKR1B1 AHCY
